Source: Rummagene, which extracts columns of genes from supplementary tables. Genes are given as human symbols even where the study used another organism, and not in the table's order.

Genes (99): MIA3 ATN1 ITGA5 ZNRF2 MDC1 TFPT PDIA6 ARIH1 EIF5 KIAA0930 DTNBP1 QSOX2 FAM91A1 PPM1G TRIP12 SMARCA2 SLC23A2 LCP1 RALY TMEM132A ARID4B SRPK1 HLA-A PTGES3 DDX54 ATRX PAK1 FOXK1 SENP3 PRPF31 PRKAR2A UTP3 RACGAP1 CKAP4 KDM1A PLEC ABLIM3 CD44 SMC1A RFTN1 HMGA2 SVIL TRIP10 OPTN TNIP1 HERC1 RHBDF2 DDX21 RTN4 SMARCAD1 PNKP XRCC6 NAB2 TP53 TEX2 CDK18 NOP56 HUWE1 ITGB4 COPS3 STAG2 ROCK1 DST PBRM1 ZC3HAV1 NDRG3 FARP1 PSEN1 QSER1 EEF2K IRS1 SUV39H2 UHRF1 LSM14B SQSTM1 RMDN3 STK26 SREBF1 NUP214 TMEM63B DOCK7 RANBP2 AFDN AHNAK LSR RANGAP1 IRS2 TMEM163 CAMSAP2 CNOT12 NOTCH2 NDRG1 FASN FKBP15 NIBAN2 UPF1 EIF5B CLSPN ARHGEF2
Column: 12885_2017_3616_MOESM4_ESM.xlsx-table_S1_TRAP_reg_phsites_txt-Gene
Caption: levels and protein ratios have Pearson coefficients of correlation between replicates of 0.60 and 0.8**4**  Phosphorylation sites significantly regulated in TRAP3high cells compared to control (ctrl) cells. Unique phosphorylation sites are defined by a sequence window of 15 amino acids centered at the phosphorylated residue. The column “Protein class” describes to which of the examined protein class a protein belongs to. Examined proteins classes include protein kinases, protein phosphatases, ubiquitin and UBL system enzymes and transcription factors. The column “Functional site” describes whether the phospho-site has a known regulatory function based on the information available on the database PhosphoSitePlus. (XLSX 48 kb)

Genes (839): UNC5B CC2D1B PSEN1 EPHA2 MRPL39 CBR4 S100A4 ITGA5 KIF14 L2HGDH PDF SLC1A3 SVIL YARS2 EIF5B VSTM2L PPFIBP2 RALY SGSH HLA-A NHS P3H1 RCN3 ALAS1 ARNT LRRC15 PLCG2 DENND5B CD44 RAB12 HMGN5 PLOD2 TMEM62 KCTD7 MT2A UBL7 PPT2 RAB27B ARID4B ASB9 NUDT13 AHNAK2 OPTN MINDY1 RANGAP1 NAGA ABHD11 SERPINB8 PRKACB IFNGR1 NOA1 AHCYL1 CAMSAP3 MYORG PCBD1 RTN4 ABHD17C SCPEP1 ANGPTL2 ZNF691 LTBP4 NCKAP5L CDKN2D STAG2 GPRC5C TRAF5 TWSG1 MRPL33 EVI5 CD83 MRPL24 IFIT2 ANKRD46 CORO1A ICAM2 KIAA2013 ZC3H12C AGAP3 DKK1 ARHGDIB MAMDC2 LOXL2 TEX2 FHIP1A PALLD CA9 APOL2 ATP7A MT1X MOSPD2 RPRD1A LIPA ICOSLG LMO7 TAX1BP1 ZFP36L1 NEDD4L DDI2 DNAJC30 HIF1A CERCAM ACOT7 DDX21 MPZL1 SURF1 WDHD1 STING1 DHX32 C5orf22 HEG1 RCC2 HDAC8 CARMIL1 ACSS3 GPNMB HBA1 ASS1 CDK17 DIABLO GALNT3 DPP7 NASP GRAMD2B COL12A1 PRKAB2 SULT1A4 FHL1 SLC2A1 FAM20C C1S LYRM7 MSRB3 TXNL1 DYNC2H1 RBP1 SMARCAD1 PDE2A CHST3 CFI ABCA6 RAB40C UPF1 ALDH5A1 TGFB2 MRPL19 TTC4 STX6 STS CD33 AKR1C1 ARRB1 MUC1 KISS1 APBB1 GSTM4 SLC34A3 NUDT8 RNF24 DAAM1 ADGRL2 SNCG RTN1 MRPL43 EIF5 NES GINM1 MRPL37 ALB UQCC2 DNAJC25 ACP5 S100A2 UBE4B TNIK CDA MGLL QTGAL RTN4IP1 TINAGL1 TNFAIP3 IRF2BP2 TMCO6 LAYN CEP41 ENO3 GLCCI1 LUM ESPL1 GPAT3 GNG11 TANGO6 ALDOC RGS19 GBP2 WSB2 IL7R NMRAL1 PGK2 PIK3C2B UQCR10 BCAM ANKH FUCA1 TEX10 MAGED1 ANXA8 DNLZ KDM5B TNIP1 IRAK3 MYOF PJA1 TP53 ATN1 PPL PHKB ADGRL1 TDG COQ8A FHL2 HDAC9 DUSP10 COX15 NECAP2 FBXW8 METTL25 PPME1 FBXO6 LSR MRPL34 CSRP2 CYB5A NBEA ATRX ZFYVE9 CHD3 PLEKHA7 ENO1 TENM3 SPG7 ITGA6 LRP12 MB SDHB ESYT2 XRCC6 ACVR2A AHNAK IMPA2 ARNT2 RBPMS SHTN1 MMP1 TAGLN2 MLST8 GSPT2 PORCN PLAC8 QSER1 TTC39C PTPRE SMAD2 GSTM2 NNMT FURIN RASSF4 MYO1E VANGL1 FRMD4A VIPR1 GADD45GIP1 CREB3L1 HLA-F CXADR BIN3 SRGN MALT1 PPM1G ITPKA FRS2 CD22 FKBP14 EPS15 ARHGAP42 DST MEX3C EFCAB14 MAD2L2 LTBP3 PHLDA1 RAB29 MYH10 EEF2K HSPB1 SLC26A6 PFKFB4 VPS35L KIAA0930 SEMA3B COPS3 FAM171B CEP120 WWOX RGMB MAGEC1 MCTS1 RMND1 BCL3 MRPL16 ISCA2 EFEMP1 UPRT CHD1L LCN2 PIAS4 CFP TPM1 FOXK1 GPC6 TTYH3 ITGB4 COL7A1 EVA1A IPMK MDM4 ALDH3A2 TNFAIP2 WDR55 ME3 ALKBH7 PLXDC2 SLC9D1 ANOS1 RAB38 TNFSF10 DCAF5 NUF2 OAF TRIAP1 MVD KIF23 CKB CIT ZBTB17 ARHGEF2 EIF4E3 PRDM2 GFAP SAA2 FHOD3 VTN NEK3 CPS1 SDC4 CNOT12 CASP1 ASPM LAMC2 IRS1 DOCK2 GSTT2 AFDN PCBD2 PMEPA1 ACAA2 VSIG10 ANP32E ARHGAP31 PRRG1 MID1 FTL WDR18 DNAJB5 CRYZ SNX18 CAPN3 OASL ARHGEF39 MRPL49 SQSTM1 MRPL9 UBL3 CFH KCNAB2 TRIP12 SH2D3A CTNNB1 E2F8 PHGDH THBS1 PODXL2 TRIM62 IL6 TRPS1 ROCK1 TNK1 GCNT1 CCNE2 ARIH1 MAPK6 SDC2 SMOX PTS ARG2 PTGFRN NIBAN2 NEXN POGLUT1 LAPTM4A CFB ADAM23 FAM81A EMB NEO1 RRAD WDR7 DDR2 SORL1 BHLHE40 CARD10 CRTAP GPRASP2 DENND5A PEX14 TMEM128 RFTN1 VASN CALD1 CLK2 KRT80 GABPB2 OLFML2A ANKRD52 PTGS2 MRPL35 ZNF22 PLEC HSPA12A IREB2 AGMAT ATL1 NOTCH2 STK26 TXNIP P4HA1 MRPS33 AUH TTC28 SECTM1 MYO5B NT5DC3 UGCG KRT85 ZNF263 TWF2 GPSM3 TMEM120B SRPK1 PBRM1 SH3BGRL2 PHF13 CASZ1 UTP3 CKS2 LSM14B TRIP10 DPYD SMARCA1 HLA-DQA1 ASB2 SSBP1 SRGAP2 UNG ENO2 RTEL1 OBSL1 METTL17 AKR1C3 PHYHD1 PGGT1B CEMIP SELENOM SFXN3 MRPL52 ARRDC3 UHRF1 TMEM59 LAMP2 PAK1 BTF3L4 DENR PKIA TCEA3 SUV39H2 CTU1 RPL22L1 PGD PYROXD2 PTPRU SREBF1 TIMP3 PLA2G4A C1GALT1 SMARCA2 GLB1L2 RNF144B HMGA1 PIP5K1A TMEM132A PRKAR2A DTNBP1 MRPL28 MRPL20 FKBP9 DSP CYSTM1 MRPS30 ERMP1 KHDRBS3 GSN NAPG ABLIM3 PFKFB2 CSAD SORT1 ABCB6 RPGR HMGA2 LOX PRKAA2 ERCC6 MRPL13 GPAT2 ACAD10 DOCK9 AREG NSUN3 MTHFS DSE MAP1LC3B2 CEBPB CEMIP2 IL10RB HERC1 PGK1 ADCY3 PELP1 ADAMTS15 CST6 DOCK6 KRT7 TRERF1 CROCC CSPG4 GBP4 SLC30A1 MRPL11 PDIA6 NOP56 OSMR SLC25A33 SELPLG RACGAP1 ALDH1A3 NEDD9 NCF2 GCLC OGDH ITM2B LACC1 CRIM1 PTGES3 HEXB P3H2 ZCCHC2 HELLS SERPINE1 EDEM2 LPIN1 SERPINB2 QSOX1 KCNN4 SDHA MRPL47 MERTK ECM1 NDC80 MLPH PLBD2 UBXN2A PEG10 SENP3 SNCAIP COMP FASN EHD3 IRS2 RANBP2 BICC1 NPC2 COX8A CA12 IGF2R NAV1 PLOD1 GABARAPL2 NEU3 ZC3HAV1 PHLPP2 GBP1 MRPL57 RNF19B OSBPL5 SPANXD TFPI TGFBR1 STK16 TWNK CRIP2 PBXIP1 SSNA1 ATP13A2 MIA3 CCDC134 ARRB2 DCBLD2 STOM PRKAR1B PODXL ARSB C1D APOBEC3G STXBP4 CLIC3 H2AC20 ZNRF2 ZC3H12A MSN ADIRF SYNE3 PTBP2 PRICKLE2 ANGPTL4 ARAP3 AMIGO2 DOCK7 PTPRM TIMP2 NRP2 THBD MICALL2 NAB2 KCNAB1 RBM23 FARP1 PDE4DIP ARHGAP30 LRRC8C L1CAM QSOX2 SGCE LRRC40 ADAM28 NCOA4 CAMSAP2 UQCC1 MTERF4 MRPS18A NDRG3 LTBP1 DNAJC16 CCDC106 ARHGAP45 LGR4 IGSF3 SUMF1 RMDN3 MAGEA6 KIF16B SRM CMKLR2 FLG UBA7 SLC23A2 PDE6D GGA2 CDKN2C CHM SVBP MAOA KDM1A LRP8 PTPRF TMEM163 CASK B4GALT1 TFAP2C KIF1B CTSS ZNF385A CISD3 FCGRT TBC1D2 EDIL3 PPP1R9A NDRG1 SPINT1 ERI3 FKBP15 APPL2 SEC11C C3 SPANXB1 GGCX CCN1 PRPF31 DUSP23 CKAP4 MRPL58 GPCPD1 TF PRPF40B KRT77 EEIG2 TGIF2LY VAPA LCP1 DPY19L1 MRPL42 ACOX1 ASL TFPI2 NUP214 C5 IGFBP2 PPM1E TMEM63B PRUNE1 COL8A1 FAM91A1 STAT5A PAPPA IL1A NAV3 EGLN1 SMC1A TCF3 SYNGR2 VEGFA TMEM200B EFHD1 NAXE FPR1 MRRF PAGE5 CGN LGALS8 FADS2 PID1 CBLB VAC14 HUWE1 GBP3 ALCAM TBL2 CPNE7 APLP2 ENPP1 RAP2B SVIP PATZ1 RDH10 TFPT CCDC80 PHLDA2 LPXN MDC1 CLTCL1 ZBED8 ARHGEF28 FZD7 CYRIA KIF4A CD59 SPRY4 MAST4 PALM2AKAP2 AGRN CYSRT1 TMEM9 RHBDF2 ETS1 CLSPN PLCB4 CTNNBIP1 LRP6 OTUD1 GSTM3 EVPL NAV2 HSD17B8 PNKP MMP15 CDH4 PARK7 KCTD4 APP F3 PDK3 CSF1 MCM10 NOLC1 ANK3 MTOR CRABP2 ZDHHC12 LAMA5 WNK3 RASSF1 TYW1 MX1 DDX54 AMPD3 CDK18 AFAP1L1 KIF2C TNFRSF1A MRPL51 BACE2 MRPL48 TYMP PM20D2 ADCY6 VLDLR GLT8D1 SORBS2 RASSF2 FAF1 FAM185A
Column: 12885_2017_3616_MOESM7_ESM.xlsx-table_all_reg_genes_txt-Table_of_all_significantly_regulated_genes_in_any_of_the_proteomics_and_phosphoproteomics_analyses
Caption: regulated upon TRAP perturbation in either of the phosphoproteomics or proteomics analyses (Additional file **7**)  Proteins significantly regulated upon TRAP perturbation in any of the phosphoproteomics or proteomics analyses (TRAP3high vs ctrl, phospho and standard proteomics analyses; TRAP sh2 or sh3 + 4 vs scrambled shRNA, standard proteomics analysis). The column “Enriched GO term” specifies whether the protein belong to any of the GO terms that were found to be enriched in the list of regulated proteins. The column “Protein class” describes to which of the examined protein class a protein belongs to. Examined proteins classes include protein kinases, protein phosphatases, ubiquitin and UBL system enzymes and transcription factors. (XLSX 79 kb)

Paper: PMC5602878
